Paper: PMC8262334
Gene lists read by software from the paper's tables and supplementary files (Rummagene). Names were converted to human gene symbols, whatever the organism studied; row order is not kept.

Column: fonc-11-698394.nxml--Target
Caption: that mesenchymal stem cells show to the FOLFOX therapeutic regimen ( Figure 3 and **Table 1**)  List of compounds targeting CSCs metabolismGlut-1HK2PKM2PDK1Mitochondrial Respiratory Complex ITRAP1Ribosomal Subunit 30SFASNCPT1GLSGDH1ASCT2UnknownxCT
Genes (9): FASN GLS GLUD1 HK2 PDK1 PKM SLC1A5 SLC7A11 TRAP1
